Paper: PMC3508153
Source: Rummagene, which extracts columns of genes from supplementary tables. Genes are given as human symbols even where the study used another organism, and not in the table's order.

Column: v1.xml-Table_3-mGlu_receptorsubtype
Genes (5): GRM3, GRM4, GRM5, GRM6, GRM8
